Source: Rummagene, which extracts columns of genes from supplementary tables. Genes are given as human symbols even where the study used another organism, and not in the table's order.

Genes (8): CCNA1 CCND1 CCNE1 CDC25A CDKN1A CDKN1B CDKN2A CDKN2D
Column: pone.0129663.s004.doc-0-Gene_Name
Caption: against that of 18s RNA. Primer sequences for real-time PCR assays were listed in **S1 Table**  Information of primers for Real-time quantitative PCR.(DOC)  Click here for additional data file

Paper: PMC4465694
